Paper: PMC6357349
Gene lists read by software from the paper's tables and supplementary files (Rummagene). Names were converted to human gene symbols, whatever the organism studied; row order is not kept.

Column: 12920_2018_455_MOESM2_ESM.xls-Additional_file_2-Unnamed_5
Caption: extracted an independent test set from the ClinVar database [19] (downloaded on December 14, **2**)  Deleterious and benign sSNVs used in the independent test set. (XLS 1411 kb)
Genes (96): TP53, COL4A1, KIF1C, MLH1, PDHA1, CUBN, SDHB, DYNC2H1, COL7A1, CTNNB1, IDS, JAK3, APC, MYO15A, IBA57, RPGRIP1, TCF4, DES, NLRP12, SLC17A5, F8, COL1A2, CEP290, COL6A1, GALC, CHD7, PTCH1, CDH23, MYO7A, ALMS1, LDLR, BRCA2, MITF, GCK, SCN2A, ZNF469, IL7R, PAFAH1B1, KCNH2, BEST1, PHEX, RYR1, SLC2A1, CHD2, COL5A2, CLN8, SCN5A, MKS1, L1CAM, FBXL4, MPV17, DOK7, PCCA, GAA, MAF, DSP, NPHS1, PLP1, RPE65, ADGRV1, NGLY1, KAT6B, KRAS, ALDOB, ENG, FBN1, PMS2, BBS5, COL9A2, HPS5, ATP8B1, JUP, TMEM216, CDH1, KCNQ2, SCN1A, SYNGAP1, NIPBL, PCSK9, MYH7, CDKN2A, NEB, TYMP, BSCL2, TTPA, MYBPC3, RNF216, GLDC, ABCC6, NF1, AIP, MPZ, ABCA4, ALDH7A1, PAX6, POMGNT1

Column: 12920_2018_455_MOESM1_ESM.xls-Additional_file_1-Unnamed_5
Caption: The positive (disease-causing) sSNVs were retrieved from the dbDSM (version **1**)  Deleterious and benign sSNVs used in the training set. (XLS 180 kb)
Genes (488): TNRC18, SETD2, CDON, IGFN1, RRM2B, NOP53, ARHGAP39, ADGRV1, NIPBL, CLDN9, FKBP6, TIAM1, SIDT2, CDH1, ARFGEF2, VPS13B, ZNF182, ADD1, PKD1L2, DPP7, TMEM201, ZNF223, ZIM2, SHROOM3, COL4A3, TDP1, NSD2, RLN2, TNS1, TXNL1, ATG4C, KCNH2, BAALC, BBS12, ITPR3, CUL3, UGT1A6, CASP8, NONO, ITGB3, CBX6, ACOX2, SLC26A4, ADAMTS5, GATA4, CYP17A1, PSMD14, CDH23, ARID5A, ASRGL1, TRAF2, APBA2, PRPF6, RET, SERPINB8, SLC22A25, CTBP2, LDLR, DNAL1, MEF2C, RGPD4, SCN5A, KIF17, LRSAM1, G6PC1, TP53, ANKRD33, FLNA, INTS7, TTC8, RYR1, MRGPRX1, VHL, EHMT1, TEKT5, CA5A, ADAMTS13, SEMA3F, HERC4, MYOC, WRAP53, KCNJ4, OR5F1, CNTNAP3, EEPD1, TNC, UROD, TESPA1, REDIC1, SLC6A7, MCOLN1, IQCE, OR13A1, SLC34A3, ASH1L, KIF19, ARMCX6, AIP, ANK2, ZMYND11, SPATA31E1, VPS8, ATR, IRGM, IL1R1, DSPP, POR, PTS, ZEB2, KAZN, PRUNE1, NUTM2F, FAAP100, H6PD, NACAD, PITX3, MAMSTR, NAV2, MECP2, ANKAR, IRX5, ARID1A, SIPA1, NOL6, TMC2, H4C4, TPSAB1, HPRT1, SYCP3, MFSD12, NCSTN, CYP2C8, UBA1, HBA2, FSIP2, RAP1GDS1, ARL4C, SMN1, HK2, FASN, PLTP, ALG3, IGSF1, KSR2, FBN1, RB1, IGF1R, PLA2G6, PACSIN1, GALT, SYNE2, PRRC2C, POLK, ALDH2, TRABD2B, ATP8B1, HMBS, CSTB, MYBPC3, ADAR, TMEM71, TACC2, ADGRL1, OR7G1, AIRE, FNDC3A, CAND1, CCDC74A, BCORL1, ASPA, LRP5, UBE2E1, CYP27A1, ZFHX4, CASK, PTPRK, HGF, KRT6A, MANBA, TCOF1, BRCA1, DDI1, LTBR, AHNAK2, GHRHR, DBN1, TG, FRYL, SLC12A9, COL4A5, NEUROD1, ASB10, PALB2, SLC6A20, OR2H1, PSME4, TGFBR2, NEFH, CACNA1H, H2BC1, APC, SPTBN1, HSD17B10, TCEA2, SACM1L, LMNA, TUBGCP4, FAM110C, KCNQ1, PRNP, DMD, COL5A3, ATM, NUP205, ZSCAN18, CNST, RCBTB1, TYK2, CHRNE, OR51I2, SCN1A, MC3R, LINGO1, RAB42, COL5A2, PYGM, WDR25, PKLR, CAP2, GALC, ACKR3, PCDHB2, FBXO31, EXOC2, NAXD, ANAPC7, TUBG2, SAP30, F9, PNPLA7, COQ8B, VPS13C, USP28, ING5, MAP1B, FGFR2, NOTCH1, PDHA2, STOX1, DBR1, PARD6G, CD44, DDX54, HBB, GHR, OTC, BTD, NCOR2, NLRP3, LRRK2, ESR1, PAFAH1B1, BARX2, FAH, GDNF, OTOF, CD40, NALF1, ABHD12, CFAP77, CFTR, CDH7, ELOVL2, MAP1LC3B2, RPL18A, ZC3H3, KMT2E, CLCA2, CR2, CLIP2, KIAA0586, KCNG4, POLG, LRP6, COQ8A, P2RX2, PSME3, LRP1, OFD1, BIVM-ERCC5, TRPM6, ERCC6, KIF2B, COL4A2, SLC2A1, COL3A1, DBP, GP2, TIGD1, SELENON, FNDC3B, FGFR3, KRTAP10-8, MLH1, ADPRHL1, DISC1, MPDZ, NTRK2, GNPTAB, AR, NALCN, MSH2, CAMSAP2, MAPT, RAD23A, CNR1, PCDHGB3, AFG2B, CYBB, ZFP36, WDSUB1, SOS2, COL2A1, PLEKHH2, FER1L6, SH3TC2, COL5A1, ATRNL1, SMG8, CD1E, WDR45, ADORA2A, NR3C1, PCDHB1, ABL1, HTT, ALS2, CFHR5, BRCA2, LMNTD1, RSPH1, PTPRC, IHH, HEXA, PLXNB3, ABCB4, CACNA1I, ADH7, HOGA1, TTC7A, DNAH2, DCTD, DGUOK, DRD2, TIMP3, MARCHF10, ATXN3, NAT16, STK32B, TEX11, COL17A1, ZNF830, NLRX1, GBA1, REPS1, INSM1, PLP1, GTF3C1, MUC1, FOLH1, GAB4, TRIM11, GAMT, TM7SF3, ATAD1, ANTXR2, WNT4, BPIFA3, PKN1, KCNQ2, NISCH, RNF112, PDHA1, RBBP6, SLC25A13, CENPL, MTHFR, WRN, GASK1A, TTN, FRMPD2, DBI, GRIA1, ANAPC10, KLF17, NF1, CNGB1, STXBP2, MYRF, BAAT, KDM6A, DENND1A, PGLS, ABCG2, USH2A, TMTC2, INTS10, VWF, WBP11, GLRX5, HNRNPK, ALG13, KCTD1, GCNT4, WDR62, SLC4A3, HTR1A, MYBPC2, TLE3, GAA, ATP6V1B2, LIPA, FAM78B, SLC52A2, CAPN5, PPP2R1A, DOK7, WSCD1, TANC2, AHR, B3GALT2, ISG15, LOXL1, BEST1, ZNF106, KPNA7, BACE2, GPCPD1, NDUFA11, P3H1, LBR, FRMD7, RSPH4A, NPC1, CEP290, OLFML2A, GON4L, ZNF208, FHOD1, KCNN2, PIGN, OR6Y1, IFNA13, UBE2QL1, RNASEH2A, HTRA1, MMACHC, ATP2C1, FSD2, NOD2, SLMAP, PAH, SMYD4, NCKAP1, COMT, RERE, KIF1A, NOS2, ZNF540, USH1C, GFAP, MREG, LAMTOR4, DRC5, PCF11, LTN1, SPINK5, ATP6AP2, SERPINI2, INPP4A, NID2, NKX3-2, DIS3, PTPRS, IMPA2, PLEC, PRSS22, COL7A1
